Paper: PMC3656139
Gene lists read by software from the paper's tables and supplementary files (Rummagene). Names were converted to human gene symbols, whatever the organism studied; row order is not kept.

Column: v1.xml-Table_2-Closest_Gene
Genes (6): HLA-A, HLA-B, HLA-C, MICA, SH2B3, TRIM31
